Paper: PMC4417116
Source: Rummagene, which extracts columns of genes from supplementary tables. Genes are given as human symbols even where the study used another organism, and not in the table's order.

Column: supp_gr.187427.114_TableS8.docx-0-Table_S8_Results_for_Upstream_Regulator_Analysis_for_each_of_the_in_vivo_mouse_kidney_infections
Caption: Supplemental Material
Genes (125): EZH2, CXCL12, ULBP1, RELA, IRF1, IFNB1, ITGAL, HMGA1, TLR3, MNT, TP53, CREB1, MAP3K7, TP63, IKBKB, SELPLG, TLR1, ICAM1, JUN, USP18, PF4, COL18A1, IRF3, IL15, FOXO1, CEBPA, TNF, GNE, JAG2, NFIL3, CDK9, SIN3A, IL27, IL6, OSCAR, HSPD1, TNFSF14, NAMPT, PRKCA, TGFB1, S100A6, CEBPB, IL17A, NUPR1, MAVS, EIF2AK2, NANOG, KITLG, FOXL2, NLRC5, SOCS3, BCL11B, NCR2, SPI1, TRAF3, FOS, IL1A, SYVN1, SOCS1, ELAVL1, TLR2, PLG, P2RX7, TLR7, SP1, PRKCD, IFNG, IFNL1, SMAD4, TLR4, IL1RN, EGFR, TRIB3, EGF, IL5, MAP3K14, MAP2K1, IFNAR2, TLR9, TAB1, CSF2, RAF1, PRKCE, IGFBP5, PTGS2, CD14, IKBKE, STAT1, TNFRSF18, FOXO3, KDM3A, NEDD9, STAT3, TGM2, CD40LG, CD40, MAX, APP, EBI3, RNASE1, IFNA2, TREM1, TP73, PML, SCD, IL3, IL18, CCL5, IL2, PAF1, HMGB1, VTN, CD28, NRG1, NFKB1, NGF, RNASE2, IL1B, AGER, F7, TSLP, ELF4, TLR8, ERBB2, MAPK1

Column: supp_gr.187427.114_TableS6.docx-0-Table_S6_Results_for_Upstream_Regulator_Analysis_for_each_of_the_in_vitro_infections_1
Caption: Supplemental Material
Genes (199): LEP, EIF4E, STAT4, BMP6, IL3, GH1, HMGB1, NOTCH1, GMNN, STAT1, NUPR1, CREM, FOXO3, MAP3K7, TBX2, BDNF, TNFRSF1A, OSM, CSF2, PTGER2, SAMSN1, MET, EIF2AK2, GPC1, EGR1, SELPLG, THRB, FOXO1, IL5, S100A6, PSEN1, EPAS1, COMMD1, TGFB3, ATF2, LIF, TLR2, PTPRJ, RETN, EPO, HIF1A, NOD2, KRAS, IL11, ICAM1, IFNG, MAPK1, RET, NFKBIA, GNRH1, NOTCH3, TP53, KITLG, SHH, ATF4, SYVN1, IKBKG, CSF1, POMC, CTNNB1, POU5F1, CDC42, PAF1, IL7, STAT3, IFI16, NR3C1, TNFSF13B, SRF, TNFSF11, BMP2, CCL5, PRKCA, SOCS1, TNFSF12, F2R, SMAD4, IL2, AGT, CHUK, TNFRSF1B, CREB1, EPHB1, MAP3K1, PPRC1, EGF, NGF, NEDD9, CCND1, PRL, PTGS2, NFYA, ELK1, CXCR4, ARNT, EGFR, RPS6KA5, NKX2-3, EIF2AK3, PDX1, YBX1, IL17A, EDN1, TLR5, BMP4, IRF4, IGF1, C5, EP300, ELF4, STING1, F2RL1, TGFB1, PRKCE, MYD88, TAB1, PTEN, PPARG, GAST, CSF3, TLR7, IL1B, F7, STAT6, SOX3, MAP3K8, MEOX2, FAS, IL18, TICAM1, IL4, FBXO32, TCF3, HGF, CD38, KLF4, NRG1, TLR9, MTOR, ERBB2, F2, PTGER4, APP, TRADD, PGR, INSR, PPIF, WNT3A, PRDM1, SFTPA1, GDF9, RAF1, FGF2, COL18A1, IL6, LEPR, IKBKB, ARNT2, MAP2K4, TLR4, CXCL12, NR5A2, SPIB, REL, TGFA, BRD2, TRAF2, FN1, SMAD3, BMP15, TNF, MAPK14, CD5, SRC, MAP2K1, INSIG1, FOXL2, VEGFA, TLR3, KLF2, SOAT1, NFATC2, CD40LG, RELA, CNTF, IL1A, NCR2, SOX1, STAT5B, HMOX1, DUSP1, NFKB1, MAPK8, CD40, IL15, PTH, IL12B, IL1RN, TREM1
